Paper: PMC8866468
Source: Rummagene, which extracts columns of genes from supplementary tables. Genes are given as human symbols even where the study used another organism, and not in the table's order.

Column: 41598_2022_7151_MOESM1_ESM.xlsx-Table_S5-Unnamed_2
Caption: At the single gene level, TGFβ1 induced differential expression of 780 genes (Table **S1**)  Supplementary Information
Genes (25): AHNAK AIFM1 ALDH2 CCT4 EEF1D EIF4H EPB41L2 GAPDHS HNRNPU HSD17B4 IGF2R LASP1 LMNB2 NPEPPS PCBP1 PFDN6 PHB2 PKM SEPTIN7 STOML1 SUB1 SVIL TCOF1 VAT1 YARS1

Column: 41598_2022_7151_MOESM1_ESM.xlsx-Table_S5-Unnamed_4
Caption: At the single gene level, TGFβ1 induced differential expression of 780 genes (Table **S1**)  Supplementary Information
Genes (42): ACSL3 ARHGAP1 ASNS CALD1 CCT2 CLIC1 CNN1 CNN3 CSRP1 DSTN EIF3A EIF3E EPRS1 FERMT2 FHL2 GARS1 GCN1 HDLBP HYOU1 ILF3 KANK2 KHSRP LIMA1 MAP1B MAPRE1 MRC2 NES PALLD PDLIM5 PICALM PTK7 RCN3 RNH1 RSU1 SMS TAGLN TLN2 TNPO1 TNS1 UGDH VPS35 ZYX

Column: 41598_2022_7151_MOESM1_ESM.xlsx-Table_S8-Unnamed_2
Caption: At the single gene level, TGFβ1 induced differential expression of 780 genes (Table **S1**)  Supplementary Information
Genes (290): ABCB1 ABCC1 ABCC2 ABCG2 ABL1 ACTA2 ADIPOQ ALB ALOX5AP ANGPT1 ANGPT2 APOC3 ARCN1 ARG1 ARHGAP35 ATG7 ATP12A ATP4A BAP1 BECN1 BMPR2 BRAF BRCA1 CADM1 CALB2 CASP3 CAV1 CCDC6 CCDC62 CCL18 CCL2 CCL22 CCL4 CCN2 CCN4 CCND2 CD200R1 CD209 CD274 CD34 CD68 CD99L2 CDH1 CDH17 CDH2 CDH5 CDK6 CDKN1A CDKN2A CEACAM1 CHEK2 CHI3L1 CLDN1 CLDN5 CLDN7 CLINT1 CMA1 CMPK2 CNTNAP1 COL11A2 COL18A1 COL1A1 COL3A1 CPB1 CRP CSF1 CSF1R CSPG4 CTNNBL1 CXCL13 CXCL8 CXCR2 CYP19A1 CYP2C8 CYP3A4 DAG1 DDX11 DECR1 DHRS2 DLL4 DMD DNAH8 DNMT3B E2F1 EEF1A2 EFNB2 EGFR EMP3 ENPP2 EPHA8 EPHB4 ERBB2 F3 F8 FCGR1A FGF1 FGF13 FGF2 FGF20 FGF23 FGFR1 FGFR2 FGFR3 FGFR4 FGFRL1 FKBP10 FLT1 FLT3 FLT4 FN1 FOSL2 FPR2 GABPA GRK2 GZMB H2BC21 HDAC2 HDAC9 HIF1A HP HPS1 HRCT1 ICAM1 IFNG IGF1R IGFBP1 IGFBP2 IGFBP5 IL10 IL13 IL17A IL1B IL1RN IL25 IL33 IL4 IL6 INHBE ITGA5 ITGAM JAK3 JUN KCNN4 KDM6A KDR KIF5B KIT KITLG KLHL1 KRAS KRT18 LCK LGALS3 LOXL2 LPAR1 LTBP1 MAGI1 MAP2K1 MAP3K19 MAPK1 MAPK14 MARCKS MCTS1 MDM4 MET MMP1 MMP12 MMP13 MMP19 MMP2 MMP7 MMP9 MPO MPV17 MRC1 MSH3 MSLN MTDH MTOR MTUS1 MTUS2 MUC1 MUC16 MYDGF NAA50 NCOA4 NFE2L2 NLRP3 NOS2 NOTCH1 NR4A1 NRP1 NT5E NTN1 NTRK1 PAX5 PCNA PDCD1 PDCD10 PDGFRB PECAM1 PHKG2 PIK3CA PLAUR PLG PLXNA4 POSTN PPARA PPP1R11 PPP1R1A PRCC PRH1 PSEN2 PTEN PTPA PTPN11 PTPN6 PTPRC RAD51 RET RHOA RND3 RNF2 RNF5 ROCK1 ROS1 RPL17 RPP14 S100A4 SELE SERPINC1 SERPINE1 SERPINH1 SF3B6 SFTPA1 SFTPA2 SFTPD SH3BP2 SIGLEC5 SLC16A1 SLC16A3 SLC16A4 SLC45A2 SLC6A7 SLCO1B1 SMAD1 SMAD2 SMAD3 SMAD4 SMAD5 SOCS3 SPP1 SST STAT1 STAT3 STAT5A STAT5B SYCE1L SYDE1 TBC1D9 TCEAL1 TEK TGFB1 TGFBR1 TGM2 THBD TIMP1 TIMP2 TJP1 TNF TP53 TRIM33 TSC1 TSLP TWIST1 TXK TYK2 UGT1A1 UGT1A7 VCAM1 VEGFA VEGFC VEGFD VIM WEE1 WNK2 WT1 XRCC4 ZEB1 ZEB2

Column: 41598_2022_7151_MOESM1_ESM.xlsx-Table_S10-Unnamed_1
Caption: At the single gene level, TGFβ1 induced differential expression of 780 genes (Table **S1**)  Supplementary Information
Genes (51): ACTA2 ARCN1 ATG5 BGN BMPR2 CDH2 COL1A1 COL1A2 COL3A1 COMP CYCS DAG1 DMD EDN1 EFNB2 EIF4E ELN FGF2 FN1 FURIN GLI2 HBEGF HIF1A IL6 INHBE ITGA5 KCNMA1 KIF5B KRT18 LIF LOXL2 LTBP1 NOX4 PDGFA PDGFRB PLAUR RELA RHOA SERPINE1 SERPINH1 SLC16A1 SLC8A1 SMAD7 STAT5B SYT1 TGFB1 TIMP1 TIMP2 TNC VEGFA XRCC4

Column: 41598_2022_Article_7151.nxml--Gene
Caption: response to pirfenidone and/ or nintedanib treatment, 264 genes were specific to pirfenidone and **1**  Novel genes targeting pirfenidone, nintedanib, or both pirfenidone and nintedanibBASP1HSD17B6CDH11TNS1CLINT1CADM1MTDHSYDE1MCTS1MYDGF
Genes (10): BASP1 CADM1 CDH11 CLINT1 HSD17B6 MCTS1 MTDH MYDGF SYDE1 TNS1
